Source: Rummagene, which extracts columns of genes from supplementary tables. Genes are given as human symbols even where the study used another organism, and not in the table's order.

Genes (42): ZFP36 SPHK1 TREM1 CXCL3 NOCT CSF2RB NFIL3 CCL3 CDKN1A APOLD1 OSMR MMP8 MAFF IL1R2 THBS1 CLEC4D SOCS3 S100A8 FPR2 BCL3 CLEC4E GADD45G PLA2G7 SLPI CXCL1 RHOU CD300LF IL1B ADM SAMSN1 ARID5A LILRB4 CXCL2 CH25H IL6 TNFAIP3 S100A9 JUNB CCR1 PLAUR ARG2 SERPINE1
Column: 12890_2015_Article_88.nxml--Symbol; 12890_2015_88_MOESM3_ESM.xls-1-SYMBOL
Caption: injury”, which justifies the suitability of eGWAS for the analysis of lung injury (Table **1**)  PubMatrix analysisIL1R2IL1BCLEC4DCD300LFCLEC4EPAI1LILRB4S100A9CCR1CXCL2IL6PLAURCCRN4LCH25HNFIL3S100A8MMP8SOCS3BCL3MAFFTHBS1RHOUCXCL3GADD45GSPHK1SAMSN1ZFP36CXCL1CDKN1AARG2CCL3JUNBPLA2G7ARID5ASLPIAPOLD1CSF2RBFPR2ADMOSMRTREM1TNFAIP3

Paper: PMC4545360
